Paper: PMC3292740
Gene lists read by software from the paper's tables and supplementary files (Rummagene). Names were converted to human gene symbols, whatever the organism studied; row order is not kept.

Column: v1.xml-Table_1-Gene1
Genes (6): GBA1, STAT3, SLC7A7, SMPD1, FLCN, NF1

Column: v1.xml-Table_2-Gene
Genes (6): SLC34A2, SFTPB, TERT, SFTPA2, ABCA3, SFTPC
